Gene lists read by software from the paper's tables and supplementary files (Rummagene). Names were converted to human gene symbols, whatever the organism studied; row order is not kept.

Genes (13): CCL11, CCL2, CCL4, CCL5, CCR2, CRP, CXCL8, IL10, IL17A, IL18, IL3, IL4, IL6
Column: jcm-12-06519.nxml--Inflammation_Biomarker
Caption: Determining cytokines in the perinatal period remains quite difficult in relation to mood disorders (**Table 2**)  Biomarkers of inflammation in PPD: possible concentrationsChemokinesCXCL8CCL2CCR2CCL4CCL5CCL11TNF-αTGF-β1TGF-β2TGF-β3INF-γInterleukinsIL-2 i IL-2RIL-3IL-4IL-6IL-8IL-10IL-17IL-18CRP

Paper: PMC10607683
